Paper: PMC8063240
Gene lists read by software from the paper's tables and supplementary files (Rummagene). Names were converted to human gene symbols, whatever the organism studied; row order is not kept.

Column: ol-21-06-12733.nxml--Gene
Caption: using the formula 2−ΔΔCq method (18). The designed primers for PCR are listed in **Table I**  Primers designed for quantitative PCRSNHG17CTNNB1TCF1TCF4LEF1c-mycCyclin D1Axin2GAPDH
Genes (5): HNF1A, LEF1, CTNNB1, GAPDH, TCF4
